Paper: PMC6831193 (part 1 of 2)
Gene lists read by software from the paper's tables and supplementary files (Rummagene). Names were converted to human gene symbols, whatever the organism studied; row order is not kept.

Column: Supplementary_Data3.xlsx-WGCNA_for_bulk-Table_SII_Gene_network_modules_in_irradiated_KYSE-180_by_WGCNA
Caption: irradiation doses of 0, 2, 6, 12, 18, 24 and 30 Gy were conducted (**Table SI**)
Genes (2082): A2M, AASS, ABCA1, ABCA13, ABCA5, ABCA7, ABCC3, ABCC4, ABCG1, ABCG2, ABI3BP, ABLIM2, ABR, ABTB1, ACADSB, ACADVL, ACAP2, ACBD7, ACCS, ACE, ACOT4, ACOT7, ACOT9, ACP7, ACSF2, ACSL6, ACSS1, ACTBL2, ACTC1, ACTL8, ACTR5, ACTR6, ACVR2B, ADAM22, ADAM28, ADAM33, ADAM8, ADAM9, ADAMTS14, ADAMTS15, ADAMTSL2, ADAMTSL3, ADAR, ADCY1, ADD2, ADD3, ADGRA1, ADGRE2, ADGRE5, ADGRF1, ADGRF4, ADGRG1, ADGRG5, ADGRG6, ADM2, ADORA2B, ADRB1, ADRB2, ADTRP, AEBP1, AEN, AFF3, AFF4, AGAP4, AGAP6, AGAP9, AGL, AGO1, AGPS, AGR2, AHR, AIF1L, AK5, AK9, AKAP11, AKAP12, AKAP6, AKR1C3, ALAD, ALDH1A2, ALDH1A3, ALDH3A1, ALDOA, ALOX5, ALPG, ALPK2, ALPP, ALS2CL, AMD1, AMDHD1, AMIGO2, AMT, ANK2, ANK3, ANKEF1, ANKIB1, ANKRD1, ANKRD10, ANKRD13A, ANKRD13D, ANKRD33B, ANKRD36, ANKRD36C, ANKRD50, ANO2, ANO9, ANOS1, ANP32E, ANPEP, ANXA1, ANXA3, ANXA6, ANXA9, AP1S3, AP5Z1, APBA1, APCDD1, APCDD1L, APH1B, APMAP, APOBEC3B, APOBEC3H, APOE, APRT, AQP3, ARC, AREG, ARF4, ARHGAP24, ARHGAP29, ARHGAP35, ARHGAP40, ARHGAP42, ARHGAP5, ARHGDIA, ARHGDIB, ARHGEF12, ARHGEF37, ARHGEF6, ARHGEF9, ARID1B, ARID5B, ARK2C, ARL14, ARL4D, ARMH1, ARNT, ARNT2, ARPIN, ARRDC3, ARRDC4, ARSA, ARSJ, ASAP1, ASH1L, ASIC3, ASNS, ASPNAT, ASS1, ASXL2, ATAD3A, ATAD3B, ATE1, ATF3, ATG9B, ATIC, ATOSB, ATP11A, ATP1B2, ATP2A3, ATP2B4, ATP6AP2, ATP7A, ATP8A1, ATP8A2, ATP8B2, ATP8B3, ATP9A, AURKAIP1, AVPI1, AXIN2, AXL, B3GALT6, B3GNT3, B4GALNT4, B4GALT4, BAMBI, BATF2, BATF3, BAZ1A, BBC3, BBLN, BCL3, BCL9, BDNF, BEND3, BEX4, BFSP1, BHLHE40, BIRC3, BLVRB, BMAL2, BMF, BMP4, BMP6, BMP7, BMPR2, BOLA3, BRMS1L, BRPF3, BTBD9, BTC, BTG2, BTN3A1, BTN3A3, BYSL, BZW2, C1QL1, C1QL4, C1R, C1orf115, C1orf53, C20orf96, C22orf42, C2CD4C, C2orf92, C3, C3orf70, C4A, C4B, C4BPB, C6orf141, C6orf15, C7orf57, C8orf33, CA13, CA2, CA9, CAB39L, CACNA1G, CACNB1, CACNG4, CACNG6, CACUL1, CADM1, CADM4, CALB1, CALCOCO1, CALML6, CAMK2B, CAMK2N1, CAMSAP2, CAP2, CAPN5, CAPZA2, CASP1, CASTOR2, CAV1, CAV2, CBFB, CBLN1, CBS, CCDC14, CCDC148, CCDC149, CCDC167, CCDC6, CCDC74B, CCDC85B, CCDC86, CCDC9B, CCN1, CCN2, CCNA1, CCNB3, CCND2, CCND3, CCNL1, CCNL2, CCNYL1, CCRL2, CCSER1, CCT2, CCT6A, CCT7, CCT8, CD22, CD24, CD44, CD55, CD63, CD74, CD81, CD82, CD9, CD99, CDA, CDC42EP1, CDCA7, CDH1, CDH18, CDH2, CDH24, CDH3, CDH4, CDH5, CDH8, CDIN1, CDK11A, CDK12, CDK5RAP3, CDK6, CDKL5, CDKN1A, CDON, CDSN, CDYL2, CEACAM1, CEBPD, CECR2, CELF2, CELSR2, CEMIP2, CERKL, CERS5, CFAP298, CFAP299, CFAP44, CFAP74, CFAP97, CFB, CFH, CGAS, CGB7, CHCHD10, CHD7, CHML, CHN1, CHODL, CHORDC1, CHRNA7, CHST1, CHST2, CHST3, CHST6, CHST7, CHST8, CHSY1, CIART, CILP2, CIMAP3, CITED2, CITED4, CKAP4, CLCN5, CLCN7, CLCNKB, CLDN1, CLDN23, CLDN3, CLDN4, CLGN, CLIC3, CLN3, CLSTN3, CLUL1, CLYBL, CMKLR2, CMPK1, CNOT6, CNTNAP1, CNTNAP2, COA7, COBLL1, COL13A1, COL16A1, COL17A1, COL1A2, COL20A1, COL23A1, COL26A1, COL27A1, COL4A5, COL4A6, COL5A1, COL5A2, COL6A1, COL6A2, COL7A1, COLGALT2, COMTD1, COPZ2, COTL1, COX5A, CPA4, CPD, CPE, CPNE5, CPNE7, CPZ, CRACDL, CREB3L1, CREBBP, CREBRF, CRELD1, CRIM1, CRIP1, CRIP2, CRISP3, CRYBG2, CRYL1, CRYM, CSF1R, CSGALNACT1, CSRNP3, CSRP2, CST6, CTDSPL2, CTH, CTNNAL1, CTPS1, CTRB2, CTSD, CTSK, CTSL, CTSV, CTU1, CUL9, CXCL1, CXCL14, CXCL2, CXCL8, CXXC5, CYBRD1, CYFIP2, CYP11A1, CYP1A1, CYP1B1, CYP24A1, CYP26A1, CYP27A1, CYP2W1, CYP4F11, CYP4F3, CYP7B1, CYRIB, DAAM2, DAB2, DAG1, DAPL1, DAPP1, DAW1, DCTPP1, DDIT4, DDRGK1, DDX18, DDX21, DDX39A, DDX51, DDX54, DDX56, DDX60, DEPP1, DEPTOR, DESI1, DHRS1, DHRS2, DHRS3, DHRS9, DHX37, DIAPH3, DICER1, DIO2, DIPK2A, DKC1, DLG2, DLX1, DNAAF11, DNAH5, DNAI4, DNAI7, DNAJA1, DNAJB14, DNAJC22, DNAJC6, DNASE2, DNER, DNTTIP2, DOCK11, DOCK6, DPH2, DPY19L3, DPYSL3, DRAP1, DRC3, DSG2, DSG3, DTL, DTWD2, DTX1, DUSP1, DUSP19, DUSP2, DUSP23, DUSP4, DUSP5, DUSP6, DUSP8, DYDC2, DYNC1H1, DYNLT2, DYRK1B, DZIP1, EBI3, EBNA1BP2, ECE1, ECHDC2, ECM1, ECPAS, EDA, EDIL3, EDN2, EEA1, EEIG2, EFCAB13, EFEMP1, EFHC1, EFHC2, EFNA1, EFNB2, EFNB3, EFR3B, EGF, EGR1, EGR2, EGR4, EHF, EHHADH, EIF2S3, EIF3C, EIF3I, EIF4A1, EIF4EBP1, EIF4EBP2, EIF5, EIF5A, ELAVL2, ELN, ELOVL3, ELOVL7, ELP2, EMID1, EML1, EMP1, EMP3, EMX2, ENDOD1, ENHO, ENOPH1, ENOX1, ENOX2, ENPP5, ENTPD8, EP300, EPB41, EPB41L4A, EPG5, EPGN, EPHA10, EPHA2, EPHA8, EPHX2, EPPK1, EPRS1, EPS8, ERC1, ERCC6L2, EREG, ERICH2, ERLIN2, ERMARD, ERP27, ERP29, ESAM, ESF1, ESYT3, ETS1, ETV1, EVPLL, EXO1, EXOC5, EXOC6B, EXOG, EXT2, EXTL1, EXTL2, EZH1, EZR, F3, FABP3, FABP5, FADD, FADS3, FAM111B, FAM149A, FAM168A, FAM174B, FAM219A, FAM43A, FAM43B, FAM78A, FANCD2, FAP, FAR1, FARSA, FARSB, FASTKD1, FAXDC2, FBLN1, FBLN2, FBLN7, FBXL17, FBXO2, FBXO21, FBXO25, FBXO28, FBXO32, FBXO43, FBXW10B, FCGRT, FCMR, FCSK, FDXR, FECH, FERMT3, FGD3, FGF18, FGFBP1, FGFR2, FHDC1, FHIP2B, FHIT, FHL1, FHL2, FHOD1, FJX1, FKTN, FLNB, FLNC, FLRT3, FLT4, FMN1, FMO4, FN1, FNDC3A, FNDC3B, FNDC4, FOLR1, FOS, FOSB, FOSL1, FOXC1, FOXL2, FOXN3, FOXO4, FOXO6, FOXP1, FOXP2, FOXQ1, FREM2, FRK, FRMD4B, FRMD6, FRY, FSIP2, FST, FSTL1, FSTL3, FUT2, FUT3, FUT8, FXYD1, FXYD3, FXYD6, FYB1, FYN, FZD6, FZD7, GABARAPL1, GABBR1, GABRA3, GABRD, GABRE, GABRQ, GADD45A, GAL, GALC, GALM, GALNT1, GALNT12, GALNT5, GALNT7, GAR1, GARIN1A, GAS7, GASK1B, GATD3, GBA1, GBP1, GBP2, GBP3, GCLM, GCNT1, GCNT4, GCSH, GDA, GDAP1, GDE1, GDF15, GDF5, GDPD1, GEMIN5, GFRA1, GGA1, GGT1, GGT5, GHR, GHRHR, GJA5, GJB2, GK5, GLRX2, GLRX3, GLT8D2, GM2A, GMFG, GNB4, GNG7, GNRH1, GNS, GOLGA6L10, GOLGA6L4, GOLGA8A, GOLGA8B, GOLGA8Q, GPATCH4, GPC2, GPC3, GPC4, GPD1, GPD1L, GPHRB, GPNMB, GPR156, GPR176, GPR87, GPRC5C, GPRIN2, GRAMD1C, GRB7, GRHL2, GRIP1, GRK3, GRN, GSDMB, GSDMC, GSDME, GSTA4, GTF2I, GTF2IRD2B, GTF3A, GTF3C4, GTF3C6, GULP1, H1-10, H1-4, H2AC13, H2AC6, H2AX, H2BC12, H2BC13, H2BC15, H2BC18, H2BC21, H2BC5, H2BC7, H3C1, H4C8, H6PD, HAPLN3, HBEGF, HBS1L, HCAR2, HCK, HCN4, HDAC11, HDAC9, HDGF, HEG1, HELZ, HERC6, HES1, HES4, HFM1, HGH1, HHIPL1, HHIPL2, HIP1R, HIPK2, HIVEP1, HK2, HMCN1, HMGA1, HMGA2, HMGCS1, HMOX1, HMX1, HNRNPAB, HNRNPDL, HOOK1, HOXA13, HPD, HPDL, HPN, HRH1, HRH2, HS3ST6, HS6ST2, HSP90AA1, HSPA1A, HSPA1B, HSPA8, HSPB1, HSPB8, HSPBP1, HSPD1, HSPH1, HTRA1, HYAL1, ID3, IDE, IDH1, IDNK, IER2, IER3, IER5L, IFFO1, IFI16, IFI27, IFI6, IFNGR1, IFRD1, IFRD2, IGDCC3, IGF1R, IGF2, IGFBP2, IGFBP3, IGIP, IGSF3, IGSF8, IKBKB, IKBKE, IL10RA, IL11, IL11RA, IL1R2, IL23A, IL31RA, IL32, IL36R, IL4R, IL6, IL6ST, IL7R, IMMP2L, IMP4, IMPACT, ING4, INHBA, INHBB, INPP4B, INPPL1, INSIG1, INSR, INSYN1, INTS6L, IQGAP3, IRAK1, IRF2BP2, IRS1, IRS2, IRX4, ISG20, ISM2, ITGA2, ITGA3, ITGA4, ITGAV, ITGAX, ITGB2, ITGB4, ITGB6, ITGB8, ITGBL1, ITM2C, ITPA, ITPK1, ITPRIP, IVL, JADE2, JAG1, JAGN1, JCAD, JUN, JUNB, KANK4, KCNB1, KCNG1, KCNH1, KCNMB4, KCNN1, KCNN3, KCNN4, KCNQ5, KCNS1, KCTD1, KDM1B, KDM3A, KDM6B, KHDC4, KIAA0408, KICS2, KIF12, KIF13B, KIF21B, KIF26A, KIF3C, KIF5C, KIF6, KIFC2, KIFC3, KIRREL1, KITLG, KIZ, KLF2, KLF4, KLF6, KLF7, KLHDC7A, KLHDC7B, KLHDC9, KLHL11, KLHL13, KLHL24, KLHL25, KLHL3, KLHL5, KLK10, KNDC1, KNTC1, KPNA3, KPNA5, KRABD3, KRT13, KRT15, KRT16, KRT17, KRT19, KRT23, KRT4, KRT5, KRT6A, KRT7, KRT80, KRT81, KRTDAP, KYNU, LAD1, LAMA1, LAMA2, LAMA3, LAMA4, LAMB1, LAMB3, LAMC2, LAMC3, LAMP3, LANCL2, LAPTM4A, LARGE2, LARS2, LAT, LAT2, LBH, LCN2, LDAH, LDHA, LDLR, LDLRAD4, LEF1, LENG8, LFNG, LGALS3BP, LGALS7B, LGR6, LHX1, LIF, LIFR, LIMA1, LIPE, LIPG, LIPH, LMBR1L, LMBRD1, LMBRD2, LMO7, LMOD1, LMX1B, LNPK, LOXL2, LOXL4, LPCAT1, LPP, LPXN, LRIG2, LRP1, LRP4, LRRC37A3, LRRC4B, LRRC59, LRRCC1, LRRIQ3, LSP1, LSS, LTB, LTBP1, LTBP2, LY6E, LY6G5C, LYAR, LYPD3, LYPD6B, LYPLA1, LYRM9, LZTS1, MAB21L3, MAB21L4, MACC1, MAFF, MAGI1, MAGIX, MAGOHB, MALL, MAN2A1, MAN2B2, MANBA, MANF, MAOA, MAOB, MAP10, MAP1A, MAP1B, MAP1LC3B, MAP2, MAP2K6, MAP3K1, MAP3K2, MAP4K1, MAPK10, MAPK15, MAPK4, MAPKBP1, MARCHF3, MARCHF4, MARCHF8, MARCKS, MARS2, MARVELD3, MB, MBNL1, MBNL3, MCAM, MCC, MCM10, MCTS1, MDFIC, MED10, MEGF6, MEGF8, MEIS2, MET, METTL26, METTL27, MEX3D, MFAP5, MFGE8, MFSD2A, MGA, MGAT3, MGLL, MGST3, MIB2, MICAL2, MID2, MIER1, MIF, MILR1, MIMS2, MINPP1, MIPOL1, MISP, MITF, MIX23, MLKL, MMP1, MMP13, MMP14, MMP15, MMP7, MN1, MND1, MOSPD3, MOXD1, MPP1, MRC2, MRM1, MRPL1, MRPL12, MRPL15, MRPL21, MRPL24, MRPL3, MRPL41, MRPS15, MRPS26, MRPS9, MRTFB, MSRB2, MST1R, MT1E, MT2A, MTARC1, MTCL2, MTFR2, MTHFR, MTMR2, MTPN, MTURN, MVB12A, MX2, MXD4, MYBBP1A, MYBL1, MYC, MYCL, MYEOV, MYL11, MYL7, MYLIP, MYLK, MYO15A, MYO1B, MYO1F, MYO7A, MYOF, MYORG, MYOZ1, MYPN, N4BP2, NAA15, NAALADL1, NABP1, NAPEPLD, NAT10, NATD1, NAV2, NAV3, NBEA, NBN, NBPF8, NBPF9, NCEH1, NCOA2, NCR3LG1, NDOR1, NDRG1, NDST1, NDUFA6, NDUFAB1, NDUFAF2, NDUFAF8, NDUFB10, NDUFB9, NDUFS6, NEDD9, NELL2, NEO1, NEU4, NEURL1B, NEURL3, NEXN, NFASC, NFATC2, NFATC4, NFE2L3, NFIA, NGFR, NHEJ1, NIBAN1, NIBAN2, NICOL1, NINL, NKD1, NLE1, NLRC5, NLRP1, NLRX1, NME2, NMNAT3, NNMT, NOB1, NOC3L, NOL6, NOL9, NOLC1, NOP14, NOP2, NOP56, NOP58, NOTUM, NOVA2, NOXA1, NPAS1, NPAS3, NPC1, NPC2, NPIPB15, NPIPB4, NPIPB5, NPIPB8, NPL, NPM3, NPR1, NPR2, NPTXR, NR3C1, NR3C2, NR4A1, NR5A2, NRARP, NRCAM, NRG1, NRIP1, NRP1, NSD1, NSUN2, NT5E, NTN1, NTSR1, NUAK1, NUDC, NXPH4, NYNRIN, OAS3, OASL, ODAD2, ODC1, OFD1, OGDHL, OLFML2A, OLFML3, OLR1, ONECUT1, OPRL1, ORC1, ORC5, OS9, OSBPL10, OSBPL3, OSBPL5, OSBPL8, OTOG, OTUD6B, OTUD7A, OXCT1, OXER1, P2RY2, P3H1, P4HA1, PA2G4, PABPC1L, PACC1, PACSIN1, PACSIN3, PADI1, PADI4, PAICS, PAIP2B, PAK1IP1, PAK2, PALM3, PANK3, PAPSS2, PAQR8, PARM1, PBX1, PBX4, PBXIP1, PCDH1, PCDH7, PCMTD1, PCNX1, PCP4L1, PCSK1N, PCSK6, PCSK9, PCYOX1, PCYOX1L, PDCD4, PDCD5, PDCL3, PDE2A, PDE4C, PDE4D, PDE6B, PDGFD, PDGFRB, PDIA2, PDIA5, PDK4, PDLIM3, PDPR, PDX1, PDZD8, PER3, PES1, PEX11A, PFAS, PFDN4, PFN1, PGGHG, PHF14, PHGDH, PHKA2, PHLDA1, PHLDA2, PHLDB1, PHLDB2, PHOSPHO1, PI3, PIEZO2, PIF1, PIGN, PIGZ, PIK3AP1, PIKFYVE, PIM1, PINX1, PIP5KL1, PIR, PKD1L2, PKDCC, PKIA, PKIB, PLA2G4C, PLAT, PLAU, PLAUR, PLB1, PLCB1, PLCD4, PLD3, PLEC, PLEKHA2, PLEKHG2, PLEKHG6, PLEKHH2, PLK2, PLK3, PLP2, PLSCR4, PLXNB1, PMEL, PNISR, PNPT1, PNRC1, PODXL, POGK, POGLUT2, POGLUT3, POLA1, POLI, POLR1A, POLR1B, POLR1E, POLR2A, POMP, POP1, POT1, POU6F1, PPA2, PPARA, PPARG, PPDPF, PPFIA4, PPIL3, PPM1H, PPM1L, PPP1R14B, PPP1R15A, PPP1R1A, PPP1R1C, PPP2R3A, PPP2R3B, PPP2R5A, PPP2R5E, PPP3CA, PPP4R1, PPRC1, PPTC7, PRDM11, PRDM6, PRDX4, PRDX5, PRELID1, PRELID3A, PRKAR1A, PRKAR2A, PRKCG, PRKCSH, PRKD1, PRLR, PRMT5, PROCA1, PRODH, PROS1, PRR16, PRRT3, PRSS22, PRSS23, PRSS8, PSAT1, PSCA, PSG5, PSG8, PSG9, PSMB2, PSMB3, PSMB6, PSMB7, PSMC4, PSMD6, PTCH1, PTGDS, PTGER1, PTGER4, PTGES, PTGFRN, PTGS1, PTH1R, PTHLH, PTK7, PTP4A1, PTPN14, PTPN20, PTPRG, PTPRH, PTPRS, PTPRU, PUM3, PUS7L, PVR, PWWP2B, PXDN, PXK, PYGL, PYROXD2, QPCT, QPRT, QSER1, QTMAN, QTRT1, QTRT2, R3HDM1, RAB11FIP3, RAB3B, RAB5IF, RABAC1, RAC3, RAET1L, RAI14, RALGAPA2, RALGPS1, RAN, RAP1B, RAP1GDS1, RASAL2, RASD1, RASD2, RASGRF1, RASGRP3, RASL11A, RASL12, RASSF1, RASSF2, RASSF4, RASSF6, RASSF8, RBBP8NL, RBM3, RBM43, RBM47, RBP1, RCAN2, RCL1, RCN3, REEP1, REEP2, RELB, RELCH, RET, RETREG1, RFC3, RFLNB, RGL1, RGS16, RGS2, RGS9, RHBDF1, RHEX, RHOBTB3, RHOD, RHOU, RHOV, RHPN1, RHPN2, RIF1, RIMS3, RINL, RINT1, RIOK3, RIPOR1, RMI1, RNASE4, RNASEL, RND2, RND3, RNF122, RNF128, RNF144B, RNF149, RNF150, RNF2, RNF225, ROCK2, ROPN1B, ROPN1L, RPF2, RPL13, RPL14, RPL22L1, RPL35, RPL7L1, RPN2, RPP40, RPS26, RPS6KA4, RRAGB, RRAGD, RREB1, RRP12, RRP9, RRS1, RTCA, RUVBL2, RXRA, S100A11, S100A14, S100A2, S100A4, S100A6, S100A8, S100A9, S100P, S1PR1, SAA1, SACK1A, SACK1E, SALL2, SALL4, SAMD11, SAMD13, SAMD4A, SAMD9, SAMHD1, SARDH, SASH1, SAT1, SATB1, SAXO6, SBDS, SCAND1, SCARB2, SCD, SCEL, SCFD2, SCML1, SCN1A, SCN3B, SCN5A, SCPEP1, SCUBE1, SCUBE3, SCYL2, SDC4, SDF2L1, SDHAF3, SDK1, SEC11C, SECTM1, SEH1L, SEL1L, SELENBP1, SELENOP, SEMA3A, SEMA3B, SEMA3C, SEMA3E, SEMA4A, SEMA4B, SEMA6C, SEMA6D, SEMA7A, SEPTIN3, SEPTIN4, SERGEF, SERINC1, SERINC2, SERINC5, SERPINA5, SERPINB8, SERPINE1, SERPINF1, SERPING1, SERPINI1, SETBP1, SETD7, SEZ6L2, SFN, SFRP1, SGPP2, SH2B2, SH3BGRL2, SH3GL3, SH3RF1, SHANK3, SHLD1, SHOC2, SIPA1L2, SIPA1L3, SIRPB1, SKAP2, SKIC3, SKP2, SLC12A7, SLC12A8, SLC15A1, SLC16A14, SLC16A2, SLC16A8, SLC17A5, SLC17A7, SLC1A3, SLC1A4, SLC20A1, SLC22A17, SLC22A31, SLC25A13, SLC25A15, SLC25A20, SLC25A24, SLC25A42, SLC25A48, SLC25A53, SLC26A6, SLC2A10, SLC2A3, SLC30A2, SLC35B3, SLC35F3, SLC36A4, SLC37A1, SLC37A2, SLC38A1, SLC38A10, SLC38A2, SLC39A13, SLC39A14, SLC39A4, SLC40A1, SLC41A3, SLC43A1, SLC44A1, SLC4A11, SLC4A3, SLC52A1, SLC66A3, SLC67A1, SLC75A1, SLC7A1, SLC7A11, SLC7A2, SLC7A5, SLC7A7, SLC7A8, SLC9A9, SLCO1B3, SLCO2A1, SLCO4A1, SLFN5, SLIT3, SLPI, SLX1A, SMARCA2, SMIM1, SMOC2, SMOX, SMS, SMTNL2, SNAI1, SNAI2, SNRPC, SNRPE, SNRPF, SNX16, SNX29, SOBP, SOCS3, SOCS4, SORBS2, SORCS2, SORD, SORL1, SORT1, SOS1, SOST, SOWAHB, SOWAHC, SOX9, SP5, SP6, SPACA6, SPAG4, SPARC, SPATA17, SPATA6, SPATA6L, SPATS2L, SPDL1, SPIN1, SPINK6, SPINT1, SPMAP2, SPOCD1, SPOCK1, SPOPL, SPRED2, SPRY4, SREBF1, SREBF2, SRGAP1, SRGAP2B, SRGN, SRM, SRPX2, SRSF12, SSC5D, SSH1, SSUH2, SSX2IP, ST3GAL1, ST3GAL6, ST6GAL1, STAC, STARD4, STARD8, STARD9, STAT5A, STC1, STMN3, STOML2, STON1, STON2, STRA6, STRN, STXBP5, SUCLG2, SUGT1, SULT2B1, SUMF1, SUMO3, SUSD2, SUSD3, SUSD5, SV2A, SVIL, SYBU, SYCE3, SYCP2, SYDE2, SYNPO, SYT1, SYT13, SYT8, SYTL3, TACSTD2, TAF9B, TAFA3, TAGLN, TANGO6, TAOK1, TAPBP, TARS3, TASOR2, TBC1D25, TBC1D2B, TBC1D32, TBC1D3L, TBC1D4, TBC1D5, TBC1D9, TBCB, TBL1XR1, TBX19, TCAF2, TCF12, TCF3, TCHH, TCHHL1, TCOF1, TEAD1, TEF, TET3, TEX15, TFAP4, TFPI, TFPI2, TFRC, TGFB1I1, TGFB2, TGFBI, TGFBR3, TGFBRAP1, TGM2, THBS1, THNSL2, THSD1, TIMCC, TIMM17A, TIMM50, TIMP1, TIMP2, TIMP3, TINCR, TJP3, TLCD4, TLK1, TLN2, TLNRD1, TLR1, TLR5, TM4SF1, TM9SF3, TMC4, TMCC3, TMEM117, TMEM126B, TMEM130, TMEM132A, TMEM150C, TMEM154, TMEM156, TMEM160, TMEM187, TMEM209, TMEM232, TMEM238, TMEM59, TMEM86A, TMEM8B, TMEM91, TMEM94, TMOD2, TMPO, TMPRSS2, TMPRSS3, TMPRSS6, TMSB10, TMSB15A, TMSB4X, TMT1A, TMTC3, TNC, TNFAIP2, TNFAIP3, TNFRSF10A, TNFRSF10C, TNFRSF10D, TNFRSF12A, TNFRSF1B, TNFRSF9, TNFSF10, TNIK, TNNC1, TNNT1, TNNT2, TNNT3, TNS1, TNS3, TNS4, TOM1, TOMM22, TOX2, TP63, TPBG, TPGS1, TPM1, TPM2, TPM4, TPRG1, TPRKB, TRAK1, TRIB1, TRIB3, TRIM2, TRIM36, TRIM45, TRIM47, TRIM54, TRIM66, TRIM69, TRIM8, TRIO, TRIP12, TRIQK, TRIR, TRMT1, TRMT6, TRMT61A, TRPM4, TRPV4, TSC22D3, TSPAN12, TSPAN19, TSPAN5, TSPYL2, TSR1, TSSK6, TTC3, TTLL1, TTLL12, TTPAL, TTYH3, TUBB3, TUBB4A, TUBD1, TUBGCP6, TUFT1, TWF1, TWIST2, TXN, TXNDC16, TXNIP, TYK2, UBA7, UBALD2, UBASH3B, UBE2L6, UBR4, UBR7, UBXN10, UBXN8, UGT1A6, UGT3A2, UHMK1, ULBP2, ULK1, UNC5B, UPF3B, UPK3B, UPP1, URB2, UROS, USH1C, USP13, USP36, USP37, USP45, UTP20, UTP25, UXS1, VANGL1, VARS1, VASH2, VAV3, VEGFA, VIM, VLDLR, VPS13C, VSTM4, VTCN1, WDR18, WDR36, WDR4, WDR43, WDR45, WDR74, WDR75, WDTC1, WFDC2, WFDC3, WHRN, WNT10A, WNT11, WNT4, WNT5A, WNT6, WNT7B, WSCD1, WWC1, XDH, XKRX, XRN1, YES1, YPEL3, YPEL5, ZBED2, ZBTB14, ZBTB2, ZBTB42, ZBTB7C, ZC3H12A, ZC3H15, ZCCHC12, ZDBF2, ZFP36, ZFP36L1, ZFP36L2, ZFYVE27, ZG16B, ZMAT1, ZMYND11, ZNF148, ZNF169, ZNF214, ZNF260, ZNF287, ZNF326, ZNF337, ZNF350, ZNF414, ZNF423, ZNF469, ZNF503, ZNF532, ZNF546, ZNF608, ZNF628, ZNF652, ZNF692, ZNF696, ZNF703, ZNF704, ZNF718, ZNF732, ZNF770, ZNF776, ZNRF3, ZSWIM4, ZSWIM5, ZYG11A
